Paper: PMC9215206
Source: Rummagene, which extracts columns of genes from supplementary tables. Genes are given as human symbols even where the study used another organism, and not in the table's order.

Column: v1.xml-Table_1-Injury_level
Genes (5): CD2, C5, C4A, C7, CD6
